Paper: PMC9263144
Source: Rummagene, which extracts columns of genes from supplementary tables. Genes are given as human symbols even where the study used another organism, and not in the table's order.

Column: 41467_2022_31611_MOESM1_ESM.docx-2-Genomic_region
Caption: knockout (DKO), and triple knockout (TKO) H1 hESC lines using CRISPR/Cas9 technology (Supplementary Fig. **1a**)  Supplementary Information
Genes (17): PAX4 SOX2 TBP NKX6-1 MAFB PTF1A SOX17 CXCR4 ARX NANOG FOXA2 PDX1 FOXA1 GCG SOX9 INS POU5F1

Column: 41467_2022_31611_MOESM13_ESM.xlsx-Sheet1-Supplementary_Data_10_Differentially_expressed_genes_in_WT_TKO_and_TET1KO_cells_at_PP_stage
Caption: TET1KO_PP data revealed a total of 1590 DEGs among the three lines (Supplementary Data **10**)  Supplementary Data 10
Genes (1470): GFOD1 OR51E1 TCP11L2 GJA5 SPAG6 VSTM2L TPCN1 NTN1 VIL1 GABRA4 RAB26 PLEKHG4B GAD1 CXCL16 GBA3 CAPN13 GHRL DNAI2 CPEB2 C5orf63 SMOC1 DOK6 GPRIN1 CACNA1C CD300A P2RX1 MAP1LC3A UCP2 DRC4 CIMIP1 ABO IRF8 TGFBI TACC1 DNAJC12 NEK5 HP VSIG1 TTLL10 TTLL6 HBZ BAIAP3 HNF4A COCH KRT15 UGT8 ITIH1 LTBR EHHADH NOTCH4 IQSEC3 FBLN2 MAF PGAP4 RASD1 EDA2R PSCA INKA2 MDGA2 ELF5 EPHX2 CREB3L1 ANG VWA5B1 CYP26B1 EAF2 MS4A8 CFAP157 FER1L6 PDGFA TMEM82 STAC AKR1C3 FGF18 BMP3 ICAM1 SYT4 PHYHIPL NEURL1 NPR3 DRC7 KCNJ2 IGFBPL1 SMLR1 SLC17A4 ROR1 CPN2 CDH11 KLHL35 LRRC4C HNMT SLC2A14 FZD1 TMEM255A GHRH ANO9 WNK4 NCALD CHL1 FMN2 AKAP7 DMTN SRPX PAMR1 PLEKHH2 CAPSL SULT2A1 FAM20A PTCHD4 PPP1R16B SLC18A1 ACTA1 ACTN3 PAX6 BAIAP2L2 COL5A2 GDPD2 KCNA5 GUCA2B FBXO32 ADGRF5 CLSTN2 AKAP19 CACNG8 CALB2 KLK7 SPIB SFRP5 TMC6 DNAI3 NT5E CFAP52 CHCHD2 NABP1 KITLG LRIG1 PLK2 AQP1 B3GALNT1 PLAC8 LGALS3BP ALDOC TTC22 MAFK IL1R1 NTRK2 SPAG4 TCEAL5 SOX10 ABCA4 BEST4 LOC728392 SLCO6A1 CADM2 EFCAB13 DNAH12 ASGR2 ENPP2 LUM AMHR2 CAPN9 SOX9 NFE2 QNG1 AMN RUBCNL CPEB3 R3HDML LGSN ZBBX PNMA3 SMIM24 DPP4 VWA3B HYAL1 TFCP2L1 AGR3 TXNIP GPR132 LZTS1 ID4 NME8 TNMD IQUB CXCL8 ENG PCDHGA10 OIT3 TSGA10IP DNAH6 TCN2 MGAT5B GOLGA8A EDN3 APCDD1 NLRP1 NAALADL1 FEV CLDN4 DPYS HYDIN ZMYND10 C22orf15 TRPM4 PID1 ESAM ANGPT1 HMOX1 RGS9 RGS2 MEIS2 PRSS50 CALB1 DNAH5 POTEC ADGRG1 AARD KCNQ2 LHFPL3 GPR160 FAM24B KCNN3 SERPINF2 SP8 CDH6 TFF2 ID2 TMEM171 AMBP RGS6 PTPN13 MLF1 MCAM FAM163A BTNL9 AOC1 C6orf118 MGST2 SEC14L5 KLHL14 SOX2 REPS2 CFAP54 TMSB4Y TAGLN CUBN SLC17A9 SYTL3 CRYBA2 TFF3 C14orf39 KCNB2 NEBL RYR1 MEST IGDCC3 FKBP11 AGTR1 ZNF572 PLXNA2 FMNL1 PCDHGB4 SULT1C2 ZNF578 CFAP276 JPH1 DISP2 EDN1 EXOC3L4 AHSG RASSF6 SLC46A3 PHLDA3 FBXO4 CDKN1A APOM DKK2 PPP1R3C DGAT2 ARHGEF3 C5AR1 EFHC2 MAP6 CHGA ADAMTSL3 DDC C22orf42 RGMA NMUR1 CD93 CLRN3 RIMS4 ST3GAL6 CBLC DIPK2B SEMA3G GLIS3 LHFPL6 TEX11 GSTM1 ACP3 RBMS3 DNAI1 AGMAT ADCY5 RNASEL RAB27B TSPYL5 TMPRSS3 SLITRK6 PCDH11Y KCND3 SERPINC1 CFAP100 DRC11 CRACDL GLI2 ARHGAP9 CAMK2N1 GLDC NTF4 AQP10 MAP3K19 STXBP1 CTSF RBM24 TMEM141 PCSK5 PRSS23 ITGB4 CCDC170 APOA2 HOXB3 PLA2G12B SPACA6 CLIC5 FAT4 HBG2 TIE1 GDF6 SLC51A TLR5 UPB1 ALPI AKR1E2 FOLR1 SLC15A3 SYT7 B3GALT2 CHST1 DCLK2 ADA TGM2 ARMC3 FOXE1 NEUROG3 AMER3 SLC19A3 VWA1 NUDT19 CHST15 LRRC43 ADGB MB TAMALIN SAPCD2 AVPR1A GADD45B C11orf87 PCDH19 C7orf57 GDPD5 GCGR NPNT MYO16 NHERF1 DPF1 GSTA2 S100A14 FMO1 EGF NDRG1 PWWP3B SPRY4 CACNA1A CACNA2D1 NFIA GPD1 JCAD BTBD19 PRODH2 RASGEF1B CRIPTO GSTA1 C16orf54 EPHB2 DAW1 LRRTM1 HSD17B2 KAZALD1 IL10RA NPC1L1 GRAMD1C SUSD4 XCL1 MYO7A SCG5 PTGER3 DIO1 TRIM45 PMEL TFPI LDLRAD1 CEP126 PKDCC HEYL OPRD1 PYROXD2 UNC80 DIPK2A HAP1 SDSL IQCH PIK3R5 AK5 CACNA1F ETV4 CCSER1 RDH12 BGN LEFTY1 LRRC55 TMBIM1 COL6A3 IRX1 HSPA12A MGAM2 CFAP107 FES MPZ BCL6B MASP1 PRAP1 CFAP73 DOCK8 PRLHR ALKAL2 SYNDIG1 VIM SCARB1 INMT CAPN12 F2 NR1I3 TSPAN7 BCL11A FAM151A CHST8 STARD13 KCNK12 RIBC2 HSH2D SGCD LAMB3 SLC7A4 ZEB2 SLC15A2 TMEM132B FOXD2 CFAP206 SPAG17 ARHGAP28 CCKBR C7 ACTC1 SERPIND1 ZDHHC22 ODAD3 MYO18B HOXB4 KCNH6 GRIK3 PDX1 CDKN1C CTSH GSDMD SERPINA3 KRT23 ARAP3 CDH5 COL16A1 L1CAM TM4SF18 TYMP SLC16A4 LTBP4 MEP1A AGBL4 APLP1 CSAG3 NOXA1 CEBPA NPY5R MUC4 IGSF10 TEKT2 RASA4 GSN ST3GAL1 CIMIP2C MORN3 SERPINA7 KLF11 GABBR2 SPRR2F MIMS2 SLC16A3 DSEL CD34 ARSL HTR6 ERO1B CSF3R DNAH2 HOXB8 PCDHB16 ADGRG7 ALPK2 WDR49 NFASC LRRC4B SMIM5 GLT8D2 SLC22A31 IL4R HOXA4 HOXA5 BEX1 MAOB MPV17L ZSCAN10 ZNF385B SULT1E1 JAG1 ECM2 ZBTB7C KCNK16 ENKUR BRINP1 DPP6 KREMEN1 FLRT3 MYL3 ALB KCNK3 CPN1 ANPEP AKAP14 MBL2 ARG1 INS IFITM1 SLC2A3 SYTL2 TMEM132D CATIP LGI4 SST BBS5 PPP1R1A KIF19 FSHR SACK1F GRIN1 GALNT5 CFAP47 ANKRD1 KCNC1 PXMP4 GRAMD2A TRABD2A KLF10 GABRB3 CFAP46 LRRC74B COL21A1 TMCC3 SRY ARHGEF15 DLK1 OLFM3 GLS LAP3 F5 SERPINB5 HOXB7 SLC39A5 SYP SCG3 DRC12 NHLRC4 VAMP5 TTN GCNT1 SSTR1 DRAXIN CRLF1 SCGN AMDHD1 AR ARHGDIG PIANP TYRP1 AXL TMC3 ESM1 TSPAN15 FOXD1 ANGPTL3 LPAR3 WDR38 CHRD PGM2L1 HPGD CCDC88B SOX3 TGFB1I1 SARDH SLC22A7 LYZ ERLN ASIC4 F10 BCL2 LYSMD2 CADPS TMEM221 PDPN THPO DNAJA4 C20orf204 B4GALNT1 FYB2 SP110 QPCT LGALS2 STOM KCNK10 CELSR1 OLFML2A RSPH1 CELA3A LDB2 GATM NFIB CNTNAP2 CLPS NRCAM POU2F2 ANKDD1B KYNU SLC16A12 RSPO3 MUC15 PLEKHD1 CARD11 CCL2 AFP MGAM HMGCS2 F7 ERN2 NMRK2 CCDC141 CFAP74 KLB PCDHGA8 GLI3 GLYCTK AGT C1orf141 ADCY2 SLC9B2 TNNI3 MPP2 TOR4A ASS1 CPA1 CFAP221 S100A13 THEM6 GJB1 GASK1A ARRDC4 ADAMTS4 FBXL16 CD70 KDR ABI3BP RIPOR2 COL9A1 CST1 ENTPD3 ACOX2 AMIGO2 RPRM ZNF439 TICAM1 PRLR RBPJL LRP2BP SIAE SPEG COL28A1 SLCO1A2 EBF2 FAM222A NEUROD1 SOAT2 PTPN18 CFAP70 SEZ6L FGG SFXN3 LGI2 SHANK3 LYPD1 RASGRP3 BCAT1 LRRK2 RHOH VWA3A CRTAC1 RSPH9 GAD2 SPATA6L CORIN GNG11 FTCD MST1 GGT1 GPR142 LGALS3 A4GALT CADM1 ACVRL1 DDX60L ITIH4 PAX4 LRRC10B SCN4A TMT1B ATP10B ERG SHH NHERF4 PCP4L1 FRZB CDH22 PRIMA1 ENHO RNF128 SLC7A14 STAT6 CPQ CALCOCO2 USH1C HSPA4L CNN1 HEY1 PRUNE2 DCC GUCA1A SLC22A6 PKDREJ DPY19L2 MACC1 TFEC IGFBP1 PTGDR2 TNNT1 PLIN2 SYNPO2L APOC3 SCG2 MATK EHD2 B3GAT1 ADGRE5 STEAP1 CDH26 TMEM139 ANXA6 CALY ELL2 PHETA2 ANKS4B NTNG2 CTSO BEND4 CPNE4 NR3C1 FHAD1 FRMD6 SLC4A4 CLU PCSK1 CRIP3 TUBA4A FABP7 TTR SLC26A7 SPP1 LIFR ZNF503 PTPRN DYNLT5 HLA-B CLDN5 APOB HNF1A HS6ST3 LRAT TM4SF1 FOXJ1 SSTR2 SLC10A1 THBD KIF12 CERKL SERPINI2 THSD4 KIF26B TRPV2 NKX6-1 SCGB1A1 VRTN LGALS8 CNTNAP4 PRND ERP27 MAP7D2 PKP3 PFKP HERPUD1 IGFBP7 HPD PTPRH CDC42EP1 C1R SLIT3 CCN4 GAMT S100A16 SYCP2L DNHD1 CHST13 MTSS1 TRIM58 TF DOCK5 CYBRD1 PLD1 MFNG ATP2B2 C3orf70 GRM8 SLA TNFRSF9 CAPS2 ACKR3 CA14 ADRA2A ZYG11A RBM20 ABCG2 MORN5 ID1 SGK1 SORCS3 HRH2 HPCA NEGR1 ARC CHRDL1 UNC93A NEFM ANK1 TMT1A NKX6-2 A1CF KRT4 ANKRD45 PLG ADAMTS19 F2RL1 LRRC32 DPEP1 ETV5 CATSPERG HLA-A HAVCR1 PTH2R KCNJ16 GLUD1 HHLA2 HEG1 TG SUSD2 SPAG8 TCEAL7 SLC25A12 TTYH1 KCNS3 SLC5A12 SOX21 NPHS1 NEK10 KCNC3 PROC SYNE3 CPLX2 GALR1 KCNA6 SLIT1 IHH LRRC7 PCDHB5 ERVH48-1 CREG2 HEPACAM2 AK4 SH3TC2 PIK3CG OLIG1 SEMA3C EPSTI1 NRG2 PARM1 APOC1 LIF PKD1L1 MAPK10 PLCB2 GRIA2 CLCN4 DEFB1 TMEM196 LIPC S100A4 BEGAIN LIPG C1orf54 GIMAP4 LAPTM5 BCOR NWD2 TMEM229A CFTR NME9 BACH2 TMOD2 NKX2-2 ABCC2 KIRREL2 ADAMTSL5 ADGRL4 KL RBP4 DENND2D LMO3 CD82 ATOH1 SPOCK3 NPY1R TDO2 AQP3 FNDC10 GUCY2C DCX RDM1 ROS1 ACACB DNAH1 MPP1 PLVAP CPEB1 NID2 TMPRSS6 HEY2 CIMAP1B TMEM176A SH3TC1 CLCF1 CAMK2B IGFBP3 C3 DRICH1 RAB36 ADAMTS16 NEFL WNT11 TAP2 EPAS1 MRO SVOP PCDHGC4 FFAR2 URAD C1S ODAD1 HSPA1A G0S2 CNGA3 KNG1 PRKCE RAP1GAP2 CD109 CREB3L3 ELAVL4 PTPRN2 DEPTOR RBP5 GRK5 PITX2 CSGALNACT1 STRA6 NLRP7 CD74 ETS1 HDC BAALC KEL SLC38A5 SYNGR3 SAMD11 MAPK13 PAX2 AIF1 TRPM2 RTL9 IGFN1 ELOVL2 CRYM FGB CCN1 PCDHB8 ZNF605 UGT2B11 NETO1 PODXL CDK5R2 SPTBN4 NSG1 MAP1LC3C HOGA1 EGFR NR2F1 THSD1 GRIN2A CPB1 MYO15A CAMKV KLK6 SLC16A10 C2orf72 PLAAT5 MFSD2A RFTN2 CLVS2 SULT1A1 AK7 ACAN CDC42EP4 MYPN METRN SELENOP RNASE1 LOX PHYHIP CX3CR1 SPATA18 TNFRSF1B MX1 TMEM94 KCTD12 IL32 KANK4 FAM81B OAS3 SLC38A11 CIMIP2B NNAT COL19A1 CACNA1H SOX18 SLC14A2 ECSCR ARHGEF25 EPN3 ROBO4 UPK3A PLEKHA4 GCK ALOX15B RGS3 RNF152 DNAI7 KCNIP1 UNC5B HOXB13 GPC6 CRHBP PCED1B SI PLEKHA2 DRC1 MFAP4 AFAP1L1 CCDC198 SLC30A10 FAM221A CAVIN2 ACP5 ERICH3 MPPED2 APOA1 SIRPA HECW2 RET PRSS12 CELF3 ABCA12 SLC2A5 ST18 PIEZO1 CFAP43 ATP2B3 FGFBP3 ADGRA1 MPP7 ACHE PPIC MAT1A INPP5D APLNR KCNJ5 TAOK3 NPL HBE1 RAMP1 C1QL1 FMOD AEN ENC1 CPA2 PHF24 PTPRZ1 HOXB9 STMN2 SCNN1A STAR LCP1 DNAJB13 LRRIQ1 FABP1 TEKT1 CD248 ZG16 ATP8B3 PECAM1 ST6GALNAC5 ALDH1A1 DUSP6 UNC13A PCDHB12 COL1A2 TRIM14 CXCL14 IYD UNC13C CHGB EPS8L3 CLDN19 ABCA8 ADAMTS14 ANXA1 PLLP PCDH11X INSM1 RHOJ ACOT2 ANXA13 RTL1 MDGA1 POMC CARMIL2 NPY GJA4 MYH4 ARSI CIMAP3 A2M CD37 H2BC12 CDKN3 SLC13A3 ROPN1L MR1 PHLDA1 ZNF562 SYNPO DUSP9 IGFBP5 ZNF474 ANKRD65 KISS1R PTF1A FGFR3 CLMN FAM50B RASSF9 NPW TCEA3 FSIP2 RBM46 RIMKLA DUSP5 SULT1A2 RASSF2 CLDN11 TMEM51 BMPR1B SLC27A6 LGR6 PACRG TMEM144 PGF GAL ARHGAP6 XIRP1 ADAM23 SELENBP1 SPEF1 DENND3 OTOG MYOCD ODAD2 LRRC61 TMEM232 CFAP251 MUC20 PIK3AP1 HENMT1 KLF5 TRIM38 ANKRD13B NLGN1 KCNN1 GIPC2 PLA2G3 IFFO2 UNC5A PDE8B PLAT PLP1 MECOM LTB TFPI2 CNTNAP1 TNFRSF10C CA11 GABRP ABCA6 SLC38A3 GNRH2 DYNLRB2 MEOX1 ATCAY COL9A3 RAC2 DLEC1 ZNF467 DNAAF1 HOXC4 CERCAM CTHRC1 SMARCD3 NAV3 PCDH15 ATP6V0D2 RGN CYP2S1 PDE2A CFAP300 TSPAN1 TAL1 REEP6 ADAMTS2 PROCR CFAP95 PAH LRRC23 BHMT CFAP144 OCA2 NPTX1 TRHDE SOX17 PCSK9 GABRA2 SAT1 CCDC60 BTBD17 TMEM207 SERPINA4 SCN8A PLA2G4A KCNK17 CD68 MSR1 CFAP61 IGSF1 NQO1 CLDN18 TM4SF4 SERPINA6 LRATD1 CLXN MEF2C SPMIP6 APOA4 HOXA7 ANKRD66 TAC3 TPPP3 SP140L KCNMB3 SYCP2 CASP8 TTLL9 PRSS2 PDZD4 HLA-DQA2 PDZK1 SYNPR S100A6 PCDHB15 MEGF10 ST8SIA5 GPM6A AKR1D1 HKDC1 SPON1 SLC7A7 PKHD1L1 ELAPOR1 SLC16A8 IL6R ZNF521 LPAR6 CELF5 CSDC2 TMPRSS13 GCG TMEM184A PLN VWA7 PTPRB DNAH11 RTN4RL1 PRDM16 ABCC6 ADGRG6 COL3A1 TMEM59L SV2B BCL11B SYT1 SLCO2B1 DIO3 UBXN10 ZNF469 DNAH9 HAPLN1 PLAUR SCARF2 FGA EFCC1 LRRC26 SLC44A4 TGFB3 MUC16 RIMBP2 PPP1R14C TAFA4 SPHK1 RFLNB RGS5 ID3 SLC5A9 TCN1 CFAP45 NRG3 LRRC9 DEPP1 SCUBE3 SALL1 SLC8A2 RPL39L ASCL1 CRABP2 GCNT4 TUNAR ELFN2 CHRDL2 CXCR4 NES RUNDC3A MAGEA12 FAM124B CAMK2A OSBPL5 HABP2 STAT4 MATN3 BHLHE40 TRIM6 TOGARAM2 LMO2 FAM162B MXRA8 CFAP77 FREM1 GPBAR1 DOK4 PSD DNAH7 CFB SPATA17 FRY SQLE TNFSF4 SERPINA1 PRKAR1B LTK PLEKHF1 CGNL1 STAT1 SPON2 CCK SERPINI1 CIBAR2 F3 RGS22 OTX1 CFI GSTO2 MUC3A KLF4 NPPB SLC13A5 MYT1 MMRN2 PAQR4 EFHB ADGRD1 KCNG1 BEX5 HGD

Column: 41467_2022_31611_MOESM4_ESM.xlsx-Down-regulated_genes-Supplementary_Data_1_Differentially_expressed_genes_in_TKO_at_PP_stage
Caption: the ES, DE, and GT stages but differed substantially at the PP stage (Fig. **1**)  Supplementary Data 1
Genes (864): TMEM171 MAT1A SERPIND1 SULT1E1 GBA3 TMEM132B GCK CFAP276 PKP3 COL6A3 ATP6V0D2 F2 RGS9 CPLX2 NT5E CLXN B3GALNT1 KITLG SGK1 ABO UBXN10 DNAH12 NQO1 METRN NHERF1 HAP1 DGAT2 ACTC1 SELENOP IL10RA MBL2 MPZ SPTBN4 A4GALT PTGDR2 PLG PKHD1L1 RASD1 MPP1 COL5A2 TUBA4A SLC5A9 GSTA2 NPC1L1 NPPB PTPRN AGTR1 ARC TCEA3 SLC16A10 SMIM5 NPTX1 APOA4 DRC1 G0S2 ARRDC4 FOXD1 ALB ASCL1 HEYL ATP2B2 HEY2 LRRC32 C6orf118 KDR CD74 EHHADH CHGB RIBC2 DNAH1 SLC5A12 CLDN5 GLS ANKS4B SPRY4 SIAE ARHGAP6 PHETA2 CALY ADAMTS2 NLGN1 DRC4 SCN8A KCNA6 SLC39A5 PTCHD4 KCNH6 GPD1 DISP2 ECM2 KCNJ16 HKDC1 PLCB2 SCG5 HYDIN UNC13A INPP5D MAP7D2 NAV3 SP8 ERG ARHGAP9 KCNA5 LYSMD2 HECW2 AQP10 CFAP52 EFHB CLMN FABP1 PCDH15 ABCA12 KCND3 F7 ODAD1 PWWP3B ADGRF5 GAL IQSEC3 VIM TMEM82 ST3GAL1 MAFK HERPUD1 CRYBA2 JCAD EFHC2 AMBP RAB36 TCEAL7 MCAM ZG16 EGFR APOB GCG STEAP1 CD300A SLC7A4 OR51E1 PLA2G12B SULT1A1 RHOJ ARHGEF3 BAIAP2L2 BHMT LRRC10B GLUD1 MGAM SLC38A5 TSPAN1 ACAN JAG1 KCNK10 AHSG CPA2 SLA C1S F10 ALDOC CFTR NNAT TTR ADGRD1 TXNIP SP140L APOC3 ST18 ENPP2 MUC3A SP110 EPS8L3 PHYHIP SPIB DUSP9 TMOD2 HMOX1 CACNA2D1 PTPRZ1 AQP1 PPP1R1A PROCR DPEP1 PCDHGA8 ACOT2 RBP4 MYO7A OIT3 ACVRL1 SLC26A7 HABP2 AFAP1L1 CREB3L3 LAP3 NOTCH4 DPP4 DSEL STAT1 TGM2 TPCN1 SLC7A14 UNC93A APOA1 PROC TAFA4 MPV17L TNFRSF1B TTLL10 CAMK2B DDC PTF1A ANKRD65 GAMT GUCY2C CUBN SLC27A6 DLEC1 CNN1 GALR1 ID2 PARM1 CCK AGT TOR4A SOX10 DPYS MSR1 ELL2 CTHRC1 PPP1R14C PCDHB15 ADGRA1 NFASC CDKN3 AMDHD1 MRO ST8SIA5 DYNLT5 STARD13 PDX1 BTBD19 ST6GALNAC5 KCNB2 CELA3A PLAAT5 IFFO2 SACK1F PAX4 DCC VIL1 PAX6 SCG2 COL16A1 BTBD17 BAALC NEUROD1 ARSI CAMK2A ADCY5 ABCG2 STAR CBLC VWA1 MEP1A S100A13 SLC2A5 TM4SF1 KLF11 LRRK2 PRSS12 TNFRSF10C ITIH1 FSIP2 INKA2 CAMK2N1 TGFBI HAVCR1 KIRREL2 SUSD2 MUC16 APOM TRIM6 A2M DUSP6 SSTR1 SELENBP1 MYPN SPMIP6 SERPINA7 SYP AK7 S100A6 NFE2 MAOB KCNK16 OLFM3 DOK6 CRACDL SLC9B2 TDO2 KANK4 SOX18 GPR142 SERPINF2 FFAR2 LGSN C5orf63 GSTA1 FMOD GFOD1 FAM124B CST1 ANO9 GABBR2 SYT7 HP SPHK1 PAMR1 TRPV2 SV2B NMUR1 SLC22A7 MGST2 FRY AK4 SCARB1 PCDHB16 CD248 PCSK5 DKK2 MIMS2 TF CD34 POMC RGS3 RUNDC3A FABP7 SOAT2 SERPINA4 FYB2 HSPA4L CIMIP1 VSTM2L ADRA2A CAPSL EHD2 LPAR6 ACACB NKX6-1 CCDC170 SDSL KRT23 CHST8 GATM CD82 APOA2 NES BCOR PKDCC AVPR1A FAM20A CELF3 TOGARAM2 SLC16A12 SH3TC2 ARSL FREM1 STXBP1 RTL1 TMBIM1 ELOVL2 PNMA3 CAPN13 EXOC3L4 NHERF4 THSD4 OPRD1 SLC7A7 CPN1 GNG11 MEST SGCD ADAMTSL3 NKX2-2 COL21A1 DOK4 IL1R1 S100A4 CDH5 PIK3AP1 SLC18A1 FBXL16 AKR1D1 BGN GDPD5 TSGA10IP ANXA6 GHRH FGF18 NDRG1 TAMALIN GIPC2 SLC19A3 MAP1LC3A RNF128 MAP6 NPHS1 PRLR CFAP77 FAM50B CHST1 ACOX2 RSPO3 SYT4 MAP1LC3C MAP3K19 COL1A2 RASSF6 F3 CDKN1C SI DNAJC12 PTH2R TICAM1 ADGRG7 PDZK1 SLC38A3 KCNN3 MUC4 PTPN18 HSPA12A PIK3CG CFI PAH ZBBX SLCO1A2 ADGRG1 DEPP1 NWD2 TM4SF4 HLA-DQA2 KCNIP1 CD93 CDKN1A P2RX1 SERPINA1 FGG SLC2A3 TFPI2 EPAS1 FBLN2 DAW1 RAC2 RGS5 DRC7 PFKP RFTN2 LOC728392 SOX3 PITX2 CXCR4 FGA PGF MGAM2 DOCK8 CFAP144 CD109 PHF24 C1QL1 GGT1 CDK5R2 GABRP FTCD LUM ICAM1 LMO3 DCX PRND AKAP19 LGALS3 TFPI LHFPL3 CSGALNACT1 RGN PIK3R5 C22orf42 ANXA1 PODXL CDC42EP1 ABCA8 PDGFA PSD LRRC55 STAT4 SCG3 DIPK2B LGI2 CALB1 GRIK3 NCALD SLC13A5 IRX1 FGFR3 DNAH11 NPR3 CAMKV RBP5 SHANK3 CIMAP3 HSPA1A CFAP47 NTNG2 PRKAR1B KIF19 GLIS3 TFCP2L1 QNG1 PYROXD2 PLK2 ALPK2 KLB NLRP7 STOM KCNK3 GSTM1 RASGRP3 MAPK13 CD68 GIMAP4 NEURL1 PLIN2 SLIT3 ETV4 FAM221A AKR1C3 HNF1A ERN2 ENC1 CALB2 SERPINI2 LEFTY1 TMCC3 PCDHGA10 BCL6B MASP1 KCNJ2 AMN IGSF1 FAM151A CCDC198 GAD2 TTLL6 SPAG17 IL32 PDE2A PECAM1 TEKT1 PHLDA1 KRT15 TMT1B CDH22 KCTD12 KNG1 ANXA13 CTSO SOX17 SLC17A9 FLRT3 GJB1 MYT1 S100A14 ACTN3 STAT6 NKX6-2 PLXNA2 LIPC AMIGO2 CNTNAP4 DOCK5 APLNR DLK1 CEBPA TSPYL5 GLYCTK LOX ELFN2 CADPS NID2 L1CAM HOGA1 COL3A1 HEY1 HNMT NEUROG3 TNFRSF9 ACP5 TMEM184A FAM81B RNASE1 FRMD6 TTN PPP1R3C SLCO2B1 SULT2A1 CTSF TMEM144 ABCA6 WNT11 CORIN ARHGAP28 HPCA SPAG6 TMEM141 F2RL1 UNC80 SMIM24 MMRN2 AGMAT LAMB3 ZNF572 ABCA4 KCNK17 ERP27 RGS6 GABRA2 CFAP100 RIMBP2 KYNU MORN3 SERPINC1 ELAVL4 CHL1 MLF1 IHH FBXO32 SLC30A10 UNC5A CAPN12 DPP6 ADAMTS14 CHST13 CPEB1 NEGR1 FAM222A PLD1 CIBAR2 AMER3 ETS1 GDPD2 CPEB2 CLU ESAM H2BC12 KCNK12 SH3TC1 CLPS TCN2 TUNAR MPP7 SPATA18 STMN2 CARD11 EPHX2 ADGRL4 MFNG PRKCE CXCL14 INMT URAD CCL2 TMEM51 SCGN COL9A1 ERLN FAM163A CFAP45 TPPP3 SLC15A3 C7 SLC22A31 CFAP221 CIMIP2B PCP4L1 SERPINB5 CADM2 TTYH1 IGFBP1 FEV CNGA3 CLDN18 CDC42EP4 TMPRSS3 ASS1 TFF2 ERVH48-1 AEN AQP3 PTPRN2 UGT2B11 F5 RYR1 HPGD SPEF1 ANGPT1 SRY EBF2 UGT8 ZNF385B TMT1A A1CF SPAG4 LGI4 SERPINA3 R3HDML GDF6 VWA7 ESM1 ZNF474 ETV5 PLAUR HAPLN1 C11orf87 ABCC6 TM4SF18 DUSP5 CLDN19 AIF1 ATCAY KL FGB RAP1GAP2 SLC51A BCAT1 MYL3 MFAP4 SOX9 MEF2C BHLHE40 LRRTM1 GCNT4 TMEM196 GJA4 IGFBP3 ARMC3 LTB LDB2 ASGR2 COL28A1 PRUNE2 SSTR2 INSM1 IGFN1 SLC14A2 ADAMTS19 AFP HEPACAM2 KIF26B S100A16 RAMP1 CLCN4 GSDMD GRK5 VRTN LTBR LIPG HBG2 FAM162B ERICH3 C3orf70 LRATD1 SYNPO HBE1 GLDC SST LRRC61 FMO1 PRDM16 POU2F2 TRIM14 SPP1 DIO1 CALCOCO2 TEX11 GABRB3 THEM6 MUC15 TSPAN7 TG GNRH2 USH1C PCDHGB4 LGR6 LAPTM5 TMC3 LMO2 C2orf72 AMHR2 IGFBPL1 ANPEP SMLR1 ZEB2 CGNL1 NETO1 PPP1R16B ROR1 OCA2 REEP6 APOC1 SLC22A6 PCED1B HNF4A CACNA1A C14orf39 ADCY2 ALDH1A1 KLK6 SEMA3G SVOP WNK4 PHYHIPL SMOC1 PRODH2 CFB TRPM2 PLVAP RAB26 RNASEL AK5 PID1 DRC11 TMEM229A TMEM132D INS MXRA8 CCDC141 GJA5 PLAT DRICH1 RDM1 HSD17B2 RHOH GRAMD2A LCP1 RNF152 OTOG C20orf204 TNFSF4 CERKL CHGA SLC44A4 CPA1 ENTPD3 LGALS2 SLC2A14 TAL1 SLC4A4 ODAD2 SYNPR LZTS1 GPBAR1 HHLA2 BEX1 RBMS3 CCDC60 GRIA2

Column: 41467_2022_31611_MOESM4_ESM.xlsx-Up-regulated_genes-Supplementary_Data_1_Differentially_expressed_genes_in_TKO_at_PP_stage
Caption: the ES, DE, and GT stages but differed substantially at the PP stage (Fig. **1**)  Supplementary Data 1
Genes (229): PCDH11X HOXA4 AXL PLEKHG4B OSBPL5 NABP1 NR2F1 NFIB HDC PGM2L1 KCNC3 RIPOR2 HOXB8 SAMD11 RBM20 HOXB7 CCKBR KCNN1 SUSD4 PLEKHF1 SPOCK3 EFCC1 LTBP4 PIEZO1 HOXB13 RASGEF1B RTL9 CNTNAP1 MECOM TRIM45 KRT4 SCUBE3 HOXA5 DENND3 FZD1 HOXC4 GLI3 CELSR1 KLF4 FOXD2 LRIG1 EPN3 KLF5 TNMD PCDH11Y HEG1 AARD TMEM221 CA11 CDH11 CRLF1 VSIG1 CD37 GADD45B MYH4 CACNA1C NPNT CNTNAP2 RASSF2 SPACA6 DCLK2 SYCP2 COL19A1 ZSCAN10 SCARF2 NEBL PDE8B GRM8 AR GABRA4 SQLE KCNS3 CDH6 TMEM176A OLFML2A TGFB1I1 ID4 CRIPTO AOC1 SEMA3C CADM1 ZNF521 PTGER3 LYPD1 SERPINI1 SOX2 COL9A3 MPPED2 IL6R MEIS2 PGAP4 NPW KCNQ2 MYOCD CAPN9 MTSS1 CXCL16 BACH2 SMARCD3 ZNF467 PRSS23 MDGA1 HOXB3 LIFR FAT4 CA14 SLITRK6 PKD1L1 HS6ST3 TRPM4 PLEKHH2 KCNG1 SALL1 PLEKHD1 PCDH19 LRRC7 HRH2 CHST15 MYO16 FOXE1 CDH26 NTN1 CCN1 RET NRG2 NRCAM HOXB4 LRRC4B CARMIL2 APCDD1 PDPN IFITM1 GHRL ZDHHC22 KAZALD1 RPRM TMEM94 PLEKHA2 TNNT1 LRAT BMPR1B HOXB9 TGFB3 IGFBP5 TLR5 NFIA SLC15A2 CREB3L1 PPIC MATN3 SCNN1A RGMA EAF2 ITGB4 IL4R SPEG POTEC SPRR2F TMC6 CACNG8 IGFBP7 DMTN RTN4RL1 SYCP2L KREMEN1 CERCAM SYNGR3 FSHR OTX1 C16orf54 STRA6 TACC1 GRIN2A BEX5 CLCF1 TRHDE COCH BEND4 ADA FMNL1 SLIT1 SHH CYBRD1 SOX21 STAC ACKR3 TRABD2A ARAP3 CACNA1H PLA2G3 DIPK2A GPM6A ARHGEF25 LPAR3 GPC6 CRABP2 CCSER1 HOXA7 BCL11A NTF4 EPHB2 PLN CTSH NEFM IGDCC3 PCSK9 SPON1 PIANP CREG2 PTPN13 ZNF503 MEOX1 LRRC4C CHRDL1 AKAP7 ADAMTS16 CYP2S1 TMPRSS13 DPY19L2 ARHGDIG BRINP1 RIMS4 TMEM255A TYRP1 KLHL14 ST3GAL6 PAX2 EDN3 LHFPL6
